Gene lists read by software from the paper's tables and supplementary files (Rummagene). Names were converted to human gene symbols, whatever the organism studied; row order is not kept.

Genes (5): OXT, SPR, HDX, RNF112, AFM
Column: CB-003-D2CB00010E.nxml--Assay_types
Caption: studies on various VWF-A1 constructs containing AIM sequences of different lengths are summarized in **Table 1**  A summary of the biophysical studies on VWF-A1–GPIb interactions. Respective listed columns are: details of starting and ending residues, production source of recombinant VWF-A1, corresponding PDB structure codes if applicable (resolved sequence of VWF-A1 indicated), assay types, physical parameter ranges, as well as VWF-A1 bond behaviors and functional phenotypes. Most of these studies exhibited force-strengthened, flow-enhanced, and catch-bond like platelets-GPIbα binding phenotypes. The perfusion flow assays (PFA) examined the VWF-A1–GPIbα mediated platelet adhesion with whole blood (WB), washed platelets (PLT), or reconstituted blood (RB) perfusion.29,57 Studies evaluated by shear stress τ are converted to shear rate γ by the relationship τ = γ × μ, where the dynamic viscosity μ of PLT is considered to be 100 dyn s cm−2. The surface plasmon resonance spectroscopy (SPR) and HDX mass spectrometry characterized the VWF-A1–GPIbα interaction at zero force.41,46,55 DFS measurements with AFM, BFP, and OT characterized VWF-A1–GPIbα binding kinetics at a range of applied forces4,11,12PFABFPSPRAFMOTHDX

Paper: PMC9175105
